Paper: PMC11197288
Gene lists read by software from the paper's tables and supplementary files (Rummagene). Names were converted to human gene symbols, whatever the organism studied; row order is not kept.

Column: 12864_2024_Article_10532.nxml-Table_1-Gene_symbol
Genes (10): ATP5PD, CYCS, COX17, GAPDH, ATP5MF, NDUFS3, ATP12A, NDUFA13, NDUFA3, UQCRC1

Column: 12864_2024_10532_MOESM9_ESM.xlsx-Additional_File_1-Unnamed_19
Genes (51): UGP2, DNMT1, PSPH, IDH2, RDH12, AMT, MGAT4B, PCYT1B, UQCRC1, GPHN, ITPK1, ATP12A, PGD, NDUFA13, GMDS, ARSB, GPX3, DHODH, ST6GALNAC2, PCK2, COX17, MARS1, NDUFS3, ANPEP, ACP5, CD38, DGUOK, ATP5MF, KMT5A, NME1, ALDOC, MGST2, ISYNA1, ETNPPL, ALPL, NDUFA3, ATP5PD, PTGS2, STS, ALDH2, INPP5F, ALDH1A3, ENO1, CA4, SELENBP1, MGST3, ALAS2, AGPAT5, CYCS, PNPO, GCSH

Column: 12864_2024_10532_MOESM10_ESM.xlsx-Additional_File_2-Unnamed_19
Genes (9): NDUFS3, ATP12A, NDUFA13, ATP5PD, CYCS, ATP5MF, NDUFA3, UQCRC1, COX17
